Gene lists read by software from the paper's tables and supplementary files (Rummagene). Names were converted to human gene symbols, whatever the organism studied; row order is not kept.

Genes (9): ANAPC1, CES1, FAM131C, HLA-DRB1, KMT2C, NOMO1, SAA1, SRGAP2, SUSD2
Column: ijms-24-00524.nxml--Unnamed_0
Caption: above, all nine genes were known to be expressed in several male reproductive tissues (**Table 3**)  Evidence suggesting fertility-relevance of genes harboring SNPs from present GWASANAPC1CES1FAM131CHLA-DRB1KMT2CNOMO1SAA1SRGAP2SUSD2

Paper: PMC9820667
